Source: Rummagene, which extracts columns of genes from supplementary tables. Genes are given as human symbols even where the study used another organism, and not in the table's order.

Genes (5): CD34 CD38 IL7R PTPRC THY1
Column: v1.xml-Table_2-Epitope

Paper: PMC10966894
